Paper: PMC4739739
Source: Rummagene, which extracts columns of genes from supplementary tables. Genes are given as human symbols even where the study used another organism, and not in the table's order.

Column: v1.xml-Table_1-Gene_Symbol
Genes (93): LRP12 MRPL44 DAAM1 SETD7 RAB28 HYCC1 UBA2 SENP7 OTUD6B ZNF708 WTAP CHUK RCBTB1 CD3G SACS MANEA H2AZ2 HMGB2 EPN1 UBR1 GTF3C1 ING3 WDR7 SRSF10 POLR2B CSNK1A1 NAA50 ATP1B1 CUL4A LEPR PSMG1 EEF1A1 CLK4 TIA1 UBE2V2 SENP6 EIF4E FUBP3 PPM1B ALPL SSX2IP TMEM123 ZNF655 ANKRD13C RBM15 VPS4B UBR3 PGRMC2 TANGO2 ASCC2 NGRN OSBPL10 PPTC7 MED23 ATP2B1 PI16 IMPA1 ZNF302 DGCR8 PHF20 MIB1 IREB2 ETNK1 SLMAP MED30 CD40 ITSN2 PGM2 MAP4K5 DENND10 LCOR MTMR6 EPC1 ZBTB2 YWHAQ COX14 UHMK1 PSMA6 PDZK1IP1 USP38 ATP11B TMEM97 ALG10B C21orf91 OTUD1 WDR47 UBE2N EPHB4 VPS13C ENTPD3 BTBD1 EPHA6 ZNF451
